Source: Rummagene, which extracts columns of genes from supplementary tables. Genes are given as human symbols even where the study used another organism, and not in the table's order.

Genes (195): AARSD1 ACADSB ACLY AGAP3 AIP ANAPC7 AP1S2 AP2S1 AP3S1 APTX ARHGAP24 ARHGAP4 ARHGEF7 ARPC4 ARPC5L ATG3 ATIC ATXN2 AUH BABAM1 BCLAF1 CALU CAMSAP3 CAPN1 CAPZA2 CCDC88C CD274 CDC123 CDK5 CENPU CFAP20 CHID1 CKB CLUH COPB2 COPS2 CSRP2 CTBP2 DDX24 DHCR24 DIPK2A DNA2 DNAAF5 DNAJB6 DNAJC3 DSG1 DUSP3 EIF5A ESPL1 ETF1 EXOSC3 FAM20B FKBP4 FOXRED1 GALK1 GBF1 GIGYF2 GNB1L GPAT4 GTF3C2 GTF3C4 HAX1 HMGA1 HMGB3 HNRNPA2B1 HNRNPCL1 HSPA4 HSPA9 HSPH1 IARS2 IFT172 IKBIP JAKMIP3 JPH1 KHDRBS1 KIAA1671 KIF11 KIFBP KPRP KRT16 KRT6A KRT81 LSG1 LSM14B MAP2K4 MAP4K3 MDK MED20 MEMO1 METAP1 MGAT2 MORF4L2 MRE11 MRM2 MRPL2 MRPL9 MRPS16 MYO1D NAPA NARS2 NCKIPSD NEK9 NHLRC2 NTN1 NUDT1 NUP88 OCRL OSBPL9 PABPC1 PACSIN3 PAK4 PCMT1 PCNA PDE12 PDIA3 PDIA5 PGD PHKA1 PIH1D1 PIP4K2C PLEKHA5 PLS3 POLD1 POLD2 POLR1F POP4 PPFIA2 PPP1CA PPP2R5C PRDX1 PRPSAP1 PSMB1 PSMD1 PSMD14 PSME3 PSMF1 PYCR1 PYGB RABGAP1 RAP1GDS1 RB1 RIC8A RIOX2 RNF20 RP9 RPAP2 RPAP3 RPS6KB1 RPTOR SF3A3 SFXN1 SLIRP SMNDC1 SMYD3 SNRNP70 SPATA31A7 SPIRE1 SRGAP1 STK11 STK26 SYNRG TAF10 TAF3 TAF5 TBC1D22B TBPL1 TERF2IP THBS1 TIMM23 TIMMDC1 TMCC3 TMED10 TMEM165 TNPO3 TOMM70 TOP2B TRIP12 TRMT112 TTC27 TTF2 TUBB2B UGDH UMPS UNC45A UVRAG VCP VPS26A WAC XPO5 XRN2 YARS1 ZC3H11A ZFR ZNF207 ZNF593
Column: 432_2022_4529_MOESM1_ESM.xlsx-Sheet1-TABLE_S1_A_Total_of_195_genes_identified_from_mass_spectrometry
Caption: Supplementary file1 (XLSX 13 KB)

Paper: PMC10356661
